Paper: PMC6152680
Gene lists read by software from the paper's tables and supplementary files (Rummagene). Names were converted to human gene symbols, whatever the organism studied; row order is not kept.

Column: molecules-22-00891.nxml--Compound_1
Caption: both western blot and confocal image analyses. As shown in Figure 4, S3, and **Table 2**  SAR of synthesized compounds aB3B4B5C1C2C3C4C5C6
Genes (5): C2, C5, C6, C3, C4A
